Paper: PMC12442065
Source: Rummagene, which extracts columns of genes from supplementary tables. Genes are given as human symbols even where the study used another organism, and not in the table's order.

Column: ol5c01265_si_001.pdf-0-S3
Genes (7): RPS18, RPS13, RPS19, RPS16, RPS15, RPS17, RPS5
